Paper: PMC12528458
Source: Rummagene, which extracts columns of genes from supplementary tables. Genes are given as human symbols even where the study used another organism, and not in the table's order.

Column: 41598_2025_Article_19588.nxml-Table_2-Gene_Name
Genes (24): BDNF CSMD2 DCAKD EIF4G3 FOXG1 FOXO3 GATA4 GRID1 HMGA2 LHFPL4 LIN28B LMO3 NMT1 OSTM1 PKNOX2 PPM1F PRKCB PRRT1 RANBP17 SDK1 SIL1 SMG6 ZIC1 ZIC4

Column: 41598_2025_19588_MOESM1_ESM.xlsx-S1-Unnamed_8
Genes (172): ABCC4 ADAMTS6 ADRB1 AEBP2 AKAP8L ANKFN1 ANKRD34B APBB1IP ARAP1 ARHGEF2 ASS1 ASTN2 ATXN7L2 B3GNT9 B4GALNT1 BMP4 BMP6 C1QC CADPS2 CALB1 CAPN2 CBFA2T2 CCDC102B CCDC88B CCDC88C CCNI2 CDC14B CDH22 CHST3 CILP2 CLDN10 CLIC6 CNTN1 CNTN2 COL26A1 COL4A2 COL5A1 CSMD2 CYBC1 DCDC1 DERL3 DHX8 DNAH9 DNER DOCK4 DTNA EBF4 EDA ELAVL4 ELN EMC3 EMX1 EPB41L1 EPHX3 EPS8 ETV6 EVI5L EVX2 EYA3 FAM171A2 FGF14 FHL5 FLT1 FOXO3 FZD5 GAGE10 GAL3ST1 GATA4 GIPC1 GLRA1 GRIK3 GRM2 GRN GSE1 GSK3B HHEX HMGA1 HOOK2 HSPG2 ICAM5 IGSF11 IL20RB IP6K1 ITGA2B KCNMA1 KIAA1755 KIF21A LDB2 LDLRAD3 LGR6 LHFPL4 LHX6 LIMS1 LIPG MAP1B MAPK8IP2 MCF2L2 MERTK MGAT5 MSN MYLK NAV2 NFIA NFIX NKX2-4 NRP1 NRXN3 NWD1 OCA2 OSBPL6 PAX3 PAX7 PCDH8 PDZD9 PEAR1 PGAP4 PGLYRP2 PHYHIPL PIK3C2G PRICKLE2 PRKCB PRKD1 PRLHR PRPH2 PRR16 PRRT1 PTH2R PTPRN PTPRO PXN QKI RANBP17 RGS22 RNF180 SELENOM SEMA4A SFXN5 SH3RF2 SHC4 SIL1 SLC12A5 SLC12A9 SLC15A3 SLC25A12 SLC44A2 SLC6A2 SLIT3 SMARCD3 SOBP SOX18 SPAG6 SPATA18 SPEG SPON2 SYNE2 SYNGR3 SYT2 THSD4 TMEM121B TMTC1 TMTC2 TOR4A TRIB1 TRIM15 TRIM58 TRPV4 UBA7 UNC13A ZAR1 ZFR2 ZFYVE21 ZIC1

Column: 41598_2025_19588_MOESM1_ESM.xlsx-S2-Unnamed_8
Genes (358): ABCC4 ABLIM1 ABR ACOX3 ACTN1 ADAMTS6 ADCY5 ADRA2A ADRB1 AEBP2 AFAP1L2 AFF2 AGAP1 AIPL1 AK7 AKAP6 AKAP8L ALPL AMBRA1 ANKRD27 ANPEP AP2A2 APBB1IP ARAP1 ARHGAP27 ARHGAP4 ARHGEF10L ARHGEF2 ARNT2 ATAD3C ATP10A B3GNT9 B4GALNT1 BABAM2 BAIAP2 BCL11B BICDL1 BMP4 BSN BTBD9 C10orf120 C1QL4 C2CD4D CACNA1S CAPN1 CASP7 CCDC88C CCER2 CCNI2 CCSER2 CD300LG CD34 CDC25B CDK6 CHST3 CILP2 CIROP CLDN10 CLIC6 CLYBL CMTM2 COBL COL12A1 COL23A1 COL4A3 COL5A1 CPEB1 CPT1A CRADD CSMD2 CSPG4 CTNS CYP27C1 CYP2B6 DCTN1 DENND5A DERL3 DGKG DLX1 DLX5 DMBX1 DMTN DNAH9 DNMT3A DOK5 E2F1 ECRG4 EEF2K EIF3D ELAVL4 ELF5 ELN EMC3 EMX1 EPB41L1 EPHX3 ERAS EVI5L EVX2 EXOSC2 F2RL1 FAM107B FAM135B FAM184B FBXW4 FCMR FGF17 FHDC1 FKBP5 FLYWCH1 FNBP1 FOXD4 FOXO3 FZD10 GAL3ST1 GALNT2 GATA4 GCK GDAP1L1 GGT7 GIPC1 GLB1L2 GLB1L3 GLI2 GLRA1 GPX3 GRID1 GRM2 GSK3B GTF2IRD1 HAPSTR1 HDAC4 HHEX HK1 HMGA1 HOOK2 HOXB7 HOXD3 HPSE2 HTR2C ICAM5 IGF2BP2 IGFBP2 IGSF11 IL1RAP IL20RB IP6K1 IQSEC1 IRAG1 ITFG2 KASH5 KCNG3 KCNIP2 KCNJ8 KCNK2 KCNMA1 KCNQ4 KDM2B KDM4B KIAA0753 KIF13A KIF21A KIF5A KIFC3 KLF7 KLHDC7B KLHDC8A KLHL26 KLK2 KSR2 LAMC2 LCK LDLRAD3 LEF1 LHFPL4 LHX4 LHX6 LHX8 LHX9 LIN28B LMX1A LPCAT1 LPP LRAT LRP5 LYZL4 MAP1B MAP4K4 MAPK10 MAPK8IP2 MARK2 MAST3 MBOAT7 MCAT MERTK METAP1D MEX3C MIB2 MRTFA MSI2 MYH7B MYO19 NAV2 NBEAL2 NCOR2 NDST1 NFATC4 NKX2-4 NOTCH4 NR2E1 NRG2 NRP1 NRXN3 NT5DC1 NWD1 NXN OCA2 OLIG3 OPLAH OSTM1 OTOA PACS2 PACSIN1 PATZ1 PAX3 PAX6 PAX7 PBX1 PDIA5 PDZRN4 PEAR1 PER2 PFN3 PGLYRP2 PHACTR1 PHLDB1 PIK3C2G PIP4K2A PIPOX PKNOX2 PLD4 PLEKHS1 PPDPF PPFIBP2 PPP1R12B PPP1R18 PRDM6 PRICKLE2 PRKCB PRKCE PRKD1 PRPH2 PRTG PTPRF PTPRG PTPRN PTPRU PUM3 PXN RAB11FIP1 RAB11FIP4 RACGAP1 RAD54L2 RANBP17 REC8 RNF150 RNF220 RPA2 RPS6KA4 RPTOR RTN4RL1 RUNX1 SAE1 SEC14L3 SELENOM SELP SEMA4A SFXN5 SH3RF2 SHANK3 SHC4 SIL1 SIPA1L1 SKI SLC12A5 SLC12A9 SLC15A3 SLC39A11 SLC5A1 SLC6A2 SLC8A1 SLCO3A1 SMARCD3 SMC6 SMG6 SMOX SNAP23 SOBP SORBS2 SOX18 SPAG6 SPATA18 SPEG SPON2 SPPL3 SSBP4 ST6GALNAC4 STMN4 STX18 SULT1B1 SYNGR3 SYT17 SYT2 TAF4 TBR1 TENM4 TFAP2B TIAM1 TLE2 TLR5 TMEM161A TMEM178B TMEM181 TMEM94 TMIGD3 TMTC1 TNFRSF1B TNFRSF25 TNFSF15 TNS1 TOR4A TP73 TREX2 TRIM36 TRIM58 TSPAN11 TSPO UBA7 UCN UCP3 UNC13A UNC80 WARS2 WDFY4 WDR70 WNK2 WSCD2 XXYLT1 ZAR1 ZBTB16 ZDBF2 ZDHHC9 ZFR2 ZFYVE21 ZIC1 ZIC5 ZNF143 ZNF385D

Column: 41598_2025_19588_MOESM1_ESM.xlsx-S3-Unnamed_7
Genes (400): ABAT ABCC11 ACBD6 ACTG2 ADAMTS2 ADGRB1 AFAP1L2 AGAP1 AGPAT4 AK4 ALPL ANK1 ANKRD13D ANO4 AP1M2 AP2B1 APBA2 APOB APOBEC3H APOL1 ARHGAP45 ARHGEF28 ARHGEF4 ARID1B ARSA ASB10 ASCL2 ASL ASPSCR1 ATG4B ATP2A3 ATR AXL B3GALT4 B3GNT7 BAIAP3 BBS10 BCL11A BCOR BICD2 BMP8B BRF1 C1QTNF2 C4orf54 CA10 CACNA2D3 CADPS CAMK1D CAPN2 CARD14 CARHSP1 CASZ1 CCDC177 CCL24 CCNB1 CDC123 CDC23 CDC42EP4 CDH1 CDH22 CDKL1 CDKL5 CELSR2 CEP112 CGB8 CHCHD1 CHFR CHRNB1 CHRND CHST11 CHST15 CLIC4 CNNM2 CNTN4 CNTNAP5 COL23A1 COL4A1 COPG1 COPS3 COX10 CPLX2 CPNE6 CPXM2 CRISPLD2 CRMP1 CSF2RB CSMD2 CTNNA1 CTRB1 CYB5R3 CYTH1 CYTH4 DCAF11 DDR1 DELE1 DHX58 DIP2C DISC1 DLGAP2 DNAH14 DNAH2 DOK7 DPCD DPEP1 DRC9 ECE1 EDEM1 EFCAB12 EFCC1 EFNA2 EIPR1 ELMO1 ELMO2 EPN2 ERCC1 ERGIC1 ERI1 ERICH1 EXOC2 EYA2 FAM107A FAM107B FAM131B FAM167A FAM178B FAT1 FAT3 FBXO24 FBXO39 FCRLA FEM1C FGF6 FGF8 FGFR3 FOLR3 FOXD1 FRMD1 FURIN GALNT7 GAS7 GATA4 GFI1 GFRA4 GGA1 GNG7 GP5 GPCPD1 GPR26 GPSM1 GRAMD4 GRID1 HCN2 HHAT HLA-DQB1 HPSE2 HSPA12A IFFO1 IGDCC4 IGFBP2 IGSF3 IL17RA IL1R1 ILDR1 IMP4 INSM1 IQCE IRF4 ITGA2B ITPKA KCTD1 KIAA1614 KIAA1671 KIF1C KLHDC8A KLHL13 KLHL29 KNDC1 KRT17 KRTAP21-1 KSR2 LAIR2 LAMA3 LAPTM4B LHX5 LMF1 LRRC4C LRRFIP1 MACF1 MAN2A2 MAP3K3 MAP4 MBP MDGA2 MEAK7 MEF2D MGAT1 MORC1 MPPED1 MRPS22 MS4A8 MSH6 MSX1 MTA3 MTCL2 MTFR2 MTSS1 MUC5B MVP MYH9 MYO10 MYO1C MYT1 NBPF26 NCOR2 NDUFAF6 NECAB2 NEK6 NFIC NKAIN2 NKD2 NMT2 NOC2L NOPCHAP1 NOX4 NR5A1 NSUN4 NTNG1 OCA2 OR2T33 OR5B17 OSBPL5 OSCP1 PACSIN1 PADI6 PAK4 PALD1 PALLD PALM PARVB PCID2 PEBP1 PIK3R1 PISD PITPNC1 PITPNM2 PKNOX2 PLA2G4E PLA2G5 PLCXD2 PLEKHA7 PLEKHG3 PLEKHG4 PLSCR4 PLXNA2 PMS2 PODNL1 POMGNT1 PPFIA3 PPIL2 PPP5C PRDM16 PRKCB PRKD2 PRKG1 PRSS36 PSD PSD3 PSIP1 PTPRJ PTPRN2 PUF60 QDPR RAB40B RAD18 RAET1L RAPGEF1 RARS1 RASGRP1 RBFOX1 RBPMS RCBTB1 RERE RETREG1 RGMA RGS12 RNASE1 RNF180 ROR2 RORC RPH3AL RPS6KA2 RRBP1 RTN4 RXRA RYR1 SBNO2 SCGB2A2 SCML4 SDK1 SEMA4B SEPTIN11 SERPINF1 SETBP1 SFRP5 SH3GL1 SHISA7 SIGLEC1 SIN3B SLC16A13 SLC1A5 SLC22A23 SLC25A1 SLC2A8 SLC37A2 SLC41A1 SLC4A3 SLC67A1 SLC6A3 SLC9A8 SMAD3 SMAD7 SMARCAL1 SMOC2 SMOX SNRPD1 SNTA1 SNX8 SORCS1 SORCS2 SOX13 SPDEF SPIRE2 SPSB4 SREK1 SRRM4 SRRM5 SSBP3 STK11 STK32A STOML1 SUMF1 SYNC SYTL3 TACR2 TBC1D4 TBCD TEAD1 TEAD3 TECPR1 TERT TFEB TGFBR3 THSD4 TIAM1 TIAM2 TINAGL1 TMEM131L TNF TNIP2 TNNC2 TOX2 TP53RK TRMU TRPC6 TSNARE1 TULP4 TUSC1 UBE2L5 UBN1 UNC93B1 UQCC1 USP29 UTRN VANGL1 VGLL3 VIPR2 VPS41 VRTN WDFY4 WFIKKN2 WNT2B WNT4 WNT9A WNT9B WSCD2 WTIP WWTR1 XPO6 XYLT1 ZFHX3 ZNF273 ZNF324 ZNF418 ZNF43 ZNF430 ZNF517 ZNF703 ZNF717 ZNF83 ZNF99

Column: 41598_2025_19588_MOESM1_ESM.xlsx-S4-Unnamed_7
Genes (666): AACS ABCG1 ABI3BP ABLIM1 ABLIM3 ABTB1 ACAP1 ACCS ACSL5 ADA ADAM19 ADAM22 ADAMTS1 ADGRG1 ADGRV1 AGXT AGXT2 AHCYL1 AHCYL2 AHNAK AJAP1 AKAP7 ALDH3A2 AMDHD1 ANKFY1 ANKH ANKLE2 ANKRD11 ANKRD26 ANKRD30BL APOA5 APOL2 ARF1 ARHGEF10L ARHGEF12 ARHGEF26 ARHGEF3 ARID1B ARID5B ARMC9 ARX ASB2 ASIC2 ATAD3C ATF6B ATF7IP2 ATG14 ATG5 ATP11A ATP2B2 ATP2B4 ATP8B1 ATXN1 B3GALT4 B4GALNT4 BACE2 BANP BARX2 BAX BHLHE23 BIN1 BPIFB6 BRD10 BTC BUB1B C16orf95 C1QL4 C1S C1orf52 C1orf94 C8orf33 CA4 CABLES2 CACNA1A CACNA1C CACNA1E CACNA2D2 CADM2 CAMKK1 CAMTA1 CAND2 CAPG CAPN2 CAPN5 CAPN6 CARD16 CARTPT CASKIN1 CBLC CCDC134 CD3G CD83 CDC42BPA CDC42EP4 CDC42SE1 CDH10 CDH4 CDK14 CDK6 CDKAL1 CECR2 CEP162 CEP85L CFL2 CH25H CHD5 CHRDL2 CHRNA6 CHRNB3 CHRNB4 CHST2 CIC CIT CLSTN2 CMIP CMSS1 CNTN2 COL11A2 COL14A1 COL5A3 COMMD4 COMP COPRS COPS9 CORIN CORO1C CPEB4 CPLX1 CPT1A CRABP2 CREB5 CRKL CRLF3 CROCC CSMD1 CSNK1G3 CSPG5 CTPS1 CYB561D1 DAND5 DAPK3 DCP2 DCTN1 DCUN1D4 DDAH1 DEF8 DEFB104A DGKD DHH DHRS11 DIO3 DIP2C DMKN DNAH6 DNAH7 DNAJB12 DNAJC10 DNMT1 DOK7 DPCD DPP9 DPPA4 DPYSL2 DRD3 DUS2 DUSP14 DUSP22 DUSP8 DZIP1 DZIP1L E2F2 E2F5 ECHDC1 EEA1 EFNA1 EFS EGR4 EIF2B2 EIF3G EIF4G3 EIF4H ELF2 EMILIN2 EN1 EPS15 ESPN ESR1 ESRP2 ETF1 EVC EVI5 FAM107B FAM114A1 FAM117A FAM178B FAM194C FAM3A FAT1 FBLN1 FBRSL1 FGF1 FHAD1 FILIP1 FLII FMO1 FOXC1 FOXD4L3 FOXE3 FOXK1 FOXO1 FRMD1 FRMD4A FUOM FUT8 FZD2 GAB2 GABBR1 GADL1 GALNT5 GALNT9 GATA4 GATAD2A GDE1 GFOD1 GFPT2 GIPR GLI2 GLRX3 GM2A GMCL1 GMEB1 GOLGA8B GOLM2 GOLPH3L GPIHBP1 GPR180 GPR3 GPR35 GRID1 GRIK1 GRIN1 GRIN2D GRK2 GRN GTPBP3 GXYLT1 H4C9 HAS3 HBEGF HCFC1 HDAC4 HECTD2 HERC4 HIBCH HINFP HIPK2 HIVEP2 HLA-E HLCS HMCN2 HMGB2 HNRNPAB HOOK1 HOXB7 HOXD12 HPF1 HS3ST6 HS6ST1 HSPA2 IFNLR1 IFT70A IHO1 IL17RC IL18RAP IL1RAPL2 IL32 IMMP2L INAFM1 INF2 INKA1 INPP5A ISCA1 ITGAX ITM2C ITPA ITPKA ITPRIP JADE2 KALRN KAT5 KAT8 KCNA4 KCNH3 KCNH4 KCNH8 KCNN3 KCTD1 KDELR1 KDM4B KDM6A KDM6B KHDRBS1 KIAA1217 KIF22 KLC2 KLF13 KNDC1 KREMEN2 L3MBTL4 LAMB2 LARS2 LAX1 LCLAT1 LDLRAD4 LETM2 LFNG LHX4 LHX9 LIMK1 LIN28A LRP1B LRRC43 LSAMP LTBP4 LTF LYPD1 M6PR MACF1 MACROH2A2 MAP2K3 MAP3K1 MAP3K14 MAP4K4 MAPK1 MAST2 MAST4 MBOAT1 MCF2L MCM7 MDC1 MED12 MED13 MED13L MEGF6 MEIG1 MEIS2 METRNL METTL16 METTL21A MGAT5B MICAL3 MINPP1 MKLN1 MLEC MLLT3 MLXIP MMP11 MMP17 MOGAT3 MON1A MRO MRPL16 MTUS2 MXI1 MXRA7 MYLK MYOM1 NAE1 NAP1L4 NAXD NDUFS5 NEDD1 NFATC4 NIT2 NKX1-1 NLRP3 NOP58 NOS3 NOTCH4 NPL NR5A1 NRDC NRG1 NSG1 NT5C2 NUAK2 OGG1 ONECUT2 ONECUT3 OPA3 OPRD1 OSBPL11 OSR1 P2RY1 PALMD PANX2 PARD3 PARVB PAX5 PCP4 PCSK7 PDCL3 PDE1C PDE4B PDE7A PDLIM2 PDZD2 PECAM1 PEX39 PFKFB3 PFKL PHACTR1 PHF21B PHGDH PHYH PIMREG PIP4K2C PITPNM3 PKM PLA2G7 PLCE1 PLCH1 PLEKHH1 PLVAP PNMA1 POLR2F POLR3D POM121L12 PPIG PPIH PPM1H PPP1R10 PPP1R18 PPP2R3A PPTC7 PRB3 PRDM7 PRICKLE3 PRKAG2 PRKD3 PRKX PRODH2 PROSER2 PRPF18 PRR16 PRR36 PRSS33 PRSS36 PSD4 PSMG4 PTGER2 PTGFR PTK2 PTPN14 PTPN2 PTPRF PTPRH PTPRU QRFPR QTGAL R3HDM4 R3HDML RAB40C RADIL RAF1 RALB RALGPS1 RANGAP1 RAP1GAP2 RAPGEF2 RAPGEF4 RARS1 RASA3 RBBP6 RBFOX3 RBM10 RBPMS RBSN RCOR1 RFTN2 RGMA RGS3 RHOT2 RINL RNF150 RNGTT RNH1 RPL13 RPL37 RPN1 RSPO2 RSPO4 RUNX1 RUNX1T1 RXRA S100A11 SAP130 SART3 SASH1 SCN8A SDK1 SEPTIN8 SERPINE2 SETD5 SEZ6L SHANK1 SHANK2 SHC1 SHC2 SHMT1 SHROOM4 SIK2 SIL1 SIM1 SIN3A SIRPA SKAP2 SKOR2 SLC12A7 SLC12A8 SLC16A13 SLC1A1 SLC22A1 SLC22A17 SLC27A3 SLC2A9 SLC35C1 SLC35F2 SLC37A3 SLC39A14 SLC50A1 SLC6A18 SLC6A19 SLC7A9 SLCO2B1 SLF1 SMAD2 SMDT1 SNF8 SNRNP27 SNTG1 SNUPN SNX8 SORL1 SP140L SPATA7 SPIN3 SPSB1 SRM SSH3 SST ST6GAL2 STAC3 STK25 STON2 STX11 STX1B STX4 SVEP1 SYN3 SYPL2 SYTL1 TAB3 TACC3 TASOR2 TBC1D10A TBC1D14 TBC1D19 TBCA TBX6 TCF25 TCHP TEC TENT2 TFR2 TGFBR2 THADA TJAP1 TJP1 TKT TLE2 TLE4 TMC1 TMEM132E TMEM135 TMEM143 TMEM179 TMEM245 TMEM39A TMPRSS2 TNFRSF13B TNFSF11 TNFSF14 TNNT3 TNRC6C TOGARAM2 TOP1MT TOX2 TPD52L1 TRAF3 TRH TRIM50 TSEN15 TSKU TSPAN2 TSSC4 TTBK1 TTC3 TUBB TULP4 TWSG1 UBAC2 UBE2H UBE2J2 UFC1 UGT3A1 ULBP3 UMODL1 UNC119B UNC13A UNC13D UNC5D USH1G USP20 USP3 USP4 USP9X UXS1 VEPH1 WDR20 WDR38 WEE1 WIPF3 WNK4 WNT2B WNT5B XPO7 XYLT1 YKT6 ZBED8L ZBTB20 ZC3H3 ZCCHC13 ZDHHC20 ZDHHC8 ZFP36L1 ZFYVE28 ZFYVE9 ZHX3 ZIC4 ZIC5 ZNF335 ZNF43 ZNF454 ZNF57 ZNF574 ZNF595 ZNF644 ZNF728 ZNF732 ZNF736 ZNF77 ZNF789 ZNF805 ZNF843 ZPBP

Column: 41598_2025_19588_MOESM1_ESM.xlsx-S5-Unnamed_7
Genes (124): AACS ACAP2 ADAMTS7 ADARB2 ADORA2B AGFG2 AIF1L ARVCF ATOH1 ATP6V0A1 ATXN1 BCAS3 BLTP3A BOC C8orf34 CALR CASR CEP152 CFLAR CHRDL2 CHST1 COTL1 COX18 CR2 CSMD2 CTNNB1 CYCS DAPK3 DDI2 DDX60L DHX40 DIP2A DKC1 DUSP12 DUSP7 ERCC1 ESRRB EZH2 FARSB FGF5 FST GDA GFRA4 GNB4 GPR161 GSG1L HOXC4 IRAK1BP1 KLHL24 KMT5A LAP3 LGI3 LHX3 LHX4 LTF MAGEB2 MAGI1 MAP1LC3A MCF2L MCF2L2 MLYCD MON1B MRPS26 MRPS30 MRTFA MSL2 MTIF3 MYO15B MYT1 MYT1L NADK NALF1 NFIC NOTCH3 NTMT2 NTPCR NUAK2 NUBPL NUP210 PABPN1L PAX2 PGLYRP2 PLEKHM3 POLR1F PTPN1 RAD54B RADIL RAE1 RAN RBM19 REST REV1 RPRD1A S100Z SEMA6D SFTPA2 SHISA7 SLC25A13 SLC26A6 SNF8 SPATA2L SPTBN1 TBC1D9B TCFL5 TMEM192 TMEM37 TMEM94 TMPRSS6 TPP2 TPRA1 TRAF3 TUBG2 UACA WNT2B XKR6 YIPF4 YPEL5 YTHDF2 ZBTB17 ZDHHC9 ZIC1 ZNF586 ZNF613 ZNHIT6

Column: 41598_2025_19588_MOESM1_ESM.xlsx-S6-Unnamed_7
Genes (43): ACVRL1 ADAMTS2 AGO2 AIF1 APLP2 ATXN2 B4GALT7 BCAR1 CFAP46 COPS7A DGKB DKK3 ECT2 EHMT2 EIF5 ELSPBP1 FSTL3 GATD3 INPP5A KIF26B KLHDC8B MAML2 PAK3 PARD3 PDZRN4 PKNOX2 POLR2D PRKN QTGAL RBM42 SDK1 SNX29 SRM TENM4 TRAM1L1 TSNARE1 TXN2 UBE2QL1 VPS41 WNT7A ZNF106 ZNF536 ZNF599

Column: 41598_2025_19588_MOESM1_ESM.xlsx-S7-Table_S7_Overlap_between_genes_identified_in_current_puberty_EWASs_and_previous_studies_of_puberty_and_aging
Genes (371): ABLIM1 ADAM22 ADAMTS6 ADARB2 ADCY5 ADCY6 ADGRV1 ADRB1 AFF3 AGXT2 AHSA1 AKAP6 AKAP7 AMBRA1 AMT ANK1 ANKFN1 ANO4 APOB ARB2A ARHGAP4 ARHGEF10 ARID5B ASIC2 ASTN2 ATE1 ATF7 ATG4B ATXN2 BCL11A BCL11B BCOR BDNF BLTP3A BMP4 BRD10 BRMS1L BSN BTBD10 BTBD9 C2CD2L CA10 CACNA1A CACNA1C CACNA2D3 CACNG2 CADM2 CADPS CADPS2 CAMK1D CAMTA1 CASZ1 CCDC88C CDIPT CDKAL1 CHCHD3 CHPF2 CHSY3 CIT CLDN11 CLK2 CLYBL CNBD2 CNNM2 CNTN1 CNTN4 COL5A1 CREB5 CSMD1 CSMD2 CTPS1 DCAKD DCDC1 DCP2 DGKB DLGAP2 DLL1 DLX1 DLX5 DMBX1 DNAH1 DNAJB12 DPAGT1 EBF1 EDA EFS EGR4 EHMT2 EIF4G3 ELAVL4 EN1 EPHA5 ERCC1 ESRRB EVI5L EVX2 FAM114A2 FAM120B FAM217A FAM78B FAT3 FBLN1 FBRSL1 FBXO9 FEZF1 FGF14 FGF5 FGF8 FHL2 FKBP11 FLOT1 FOXC1 FOXG1 FOXO1 FOXO3 FOXP1 FUT8 FZD2 GAB2 GALNT5 GATA4 GFI1 GGT7 GLI2 GLRA1 GRID1 GRIK3 GRK2 GRM1 GRM2 GRN GSE1 GSK3B GTF2IRD1 HAPSTR1 HDAC4 HECTD2 HIVEP2 HK1 HLA-A HLA-DQB1 HLA-F HMGA2 HOXA11 HOXB3 HOXB7 HOXC4 HOXC9 HOXD3 HOXD8 HSPA2 IGSF11 IL1RAPL2 IL20RB IMMP2L INSM1 KAT5 KAT8 KCNA4 KCNG3 KCNH4 KCNH8 KCNMA1 KCTD1 KDM2B KDM4B KDM7A KIRREL3 KLF16 KLHL29 LHFPL4 LHX5 LHX9 LIN28B LMO3 LRP1 LRP1B LRRC7 LSAMP MACROD2 MAD1L1 MAEL MAGI1 MAGI2 MAP1LC3A MARK2 MAST3 MAST4 MBNL1 MDGA2 MED12 MED13 MED13L MED15 MEF2C MEIS1 MEIS2 MEST METAP1D MEX3A MKLN1 MLLT3 MLXIP MORC2 MSH6 MSI2 MSL2 MSX1 MTIF3 MVP MYT1 NALF1 NAV2 NCOR2 NDST1 NDUFS5 NEDD1 NEGR1 NFIA NFIX NKAIN2 NKX2-1 NMT1 NOL4 NOP56 NOP58 NPEPL1 NR2E1 NR5A1 NR6A1 NRG2 NRXN3 NT5C2 NTNG1 NUP98 OLIG3 ONECUT2 OSBPL6 OSR1 OSTM1 P2RY1 PALM PARN PAX2 PAX3 PAX5 PAX6 PAX7 PBX1 PDE10A PDE1C PDE8B PHC2 PHYHIPL PITX1 PKNOX2 PNKP POM121C POU3F3 PPM1F PRDM16 PRKCB PRKCE PRKD1 PRKG1 PRPH PRRT1 PRRX1 PTH2R PTPRF PTPRG PTPRJ PTPRN PTPRN2 QDPR QKI RANBP17 RBFOX1 RBMS3 RERE RFPL4B RGL2 RMDN1 RNF220 RPTOR RUNX1T1 SALL1 SASH1 SCN8A SDK1 SEMA6C SEMA6D SETBP1 SETD5 SIL1 SIM1 SIN3A SKAP2 SKI SKOR2 SLC12A5 SLC17A6 SLC25A12 SLC41A1 SLC44A2 SLC4A3 SLIT3 SMAD2 SMAD5 SMAD7 SMARCD3 SMG6 SOCS3 SORCS1 SPIN3 SPPL3 SREK1 SSBP3 SST TBCA TBR1 TBX6 TEAD1 TENM2 TENM4 TEX264 TFAP2B TGFBRAP1 THADA TJP1 TLE4 TLX3 TMEM121B TMEM135 TMEM178B TMEM245 TMTC2 TNRC18 TOP1MT TRPC6 TUSC1 UBA7 UBE2I UNC5D USP21 USP4 VGLL3 VRK2 WSCD2 WT1 XKR6 XPO7 YIPF4 YPEL4 ZBTB16 ZBTB20 ZC3H3 ZEB2 ZFHX3 ZIC1 ZIC4 ZIC5 ZMYND8 ZNF106 ZNF324 ZNF335 ZNF526 ZNF536 ZNF574 ZNF703 ZPBP

Column: 41598_2025_19588_MOESM1_ESM.xlsx-S10-Unnamed_9
Genes (288): ABCC3 ABCC4 ABLIM1 ACTR1A ADAMTS6 ADCY5 ADRA1D ADRB1 AEBP2 AHNAK AKAP8L ANKFN1 ANKRD55 APBB1IP ARAP1 ARHGAP22 ARHGEF2 ASS1 ASTN2 ATOH8 ATP10A ATP8A2 B3GNT9 B4GALNT1 BAIAP2 BCO1 BMP4 BMP6 BNIP3L BTBD9 C10orf120 C12orf43 C1QC CAPN1 CAPN2 CBFA2T2 CCDC102B CCDC88B CCDC88C CCER2 CCNI2 CD300LG CD34 CD82 CDC14B CDK6 CEMIP2 CHGA CHST3 CILP2 CLDN10 CLEC10A CLIC6 CMTM2 CNTN1 CNTN2 COL26A1 COL4A2 COL5A1 CSMD2 CYBC1 CYP2B6 DCDC1 DDO DERL3 DGKI DHX40 DHX8 DLX1 DNAH9 DNER DNMT3A DOK5 DTNA EBF3 EBF4 ECRG4 EDIL3 EFEMP2 EIF1 ELAVL4 ELN EMC3 EMX1 EPB41L1 EPHX3 EPS8 EVI5L EVX2 EXOSC2 FAM163B FAM171A2 FAM181B FCN3 FGF14 FHL5 FKBP5 FLT1 FMNL3 FOXN3 FOXO3 FZD5 GAL3ST1 GATA4 GCK GIPC1 GLRA1 GMPS GRB10 GRIK3 GRM2 GRM7 GRN GSE1 GSK3B GTF2IRD1 HAPSTR1 HERC6 HHEX HK1 HMGA1 HOOK2 HOXB7 HPSE2 HSPG2 HTR2A ICAM5 IGSF11 IGSF9B IL20RB IP6K1 IRF8 ITFG2 JARID2 KANK1 KCNIP2 KCNJ8 KCNMA1 KDM2B KIAA1755 KIF13A KIF21A KPNB1 KRT7 LCP2 LDB2 LDLRAD3 LHFPL4 LHX6 LHX8 LIMS1 LIPG LRAT LYPD6 MAP1B MAP3K6 MAPK8IP2 MAST4 MCF2L2 MECOM MERTK MET MGAT5 MIA2 MPRIP MYLK NAPA NAV2 NFIA NFIX NKX2-4 NRG1 NRP1 NRXN3 NWD1 OCA2 ONECUT3 OOSP3 OSBPL6 PACS2 PARD3B PAX3 PAX5 PAX7 PDE1C PDZD2 PDZD9 PDZRN4 PEAR1 PGAP4 PGLYRP2 PHACTR4 PHYHIPL PIK3C2G PLAAT4 PLEKHS1 PPP1R18 PRDM6 PRICKLE2 PRKCB PRKCE PRKD1 PRLHR PRPH2 PRRT1 PTGS1 PTH2R PTPN2 PTPRN PTPRO PXN QKI RAB11FIP1 RANBP17 REC8 RGS22 RMND1 RNF180 RNF19A RPA2 RPTOR RXFP2 SARM1 SELENOM SELP SEMA4A SFXN5 SH3RF2 SHANK2 SHC4 SIL1 SIPA1L1 SLC12A5 SLC12A9 SLC15A3 SLC25A12 SLC2A13 SLC35F5 SLC40A1 SLC44A2 SLC6A2 SLCO4C1 SLIT3 SMARCD3 SMG6 SMOX SNAP23 SOBP SOX18 SPAG6 SPATA18 SPEG SPMIP4 SPON2 ST6GALNAC4 STMN4 SYNE2 SYNGR3 SYT2 TBX20 THSD4 TMEM121B TMEM178B TMEM181 TMEM94 TMTC1 TMTC2 TOR4A TRIM15 TRIM58 TRPM3 TRPV4 TSPO UBA7 UEVLD UNC13A UNC80 VEZF1 VWC2 WARS2 ZAR1 ZBTB16 ZFR2 ZFYVE21 ZIC1 ZIC5 ZNF143 ZNF385D
